Paper: PMC13598412
Source: Rummagene, which extracts columns of genes from supplementary tables. Genes are given as human symbols even where the study used another organism, and not in the table's order.

Column: Supplementaryfile1.docx-0-Gene; Supplementaryfile1.docx-19-Gene
Genes (7): EGFR, VHL, ABL1, BRAF, KIT, ALK, MYCN

Column: Supplementaryfile1.docx-2-Gene
Genes (6): MYC, GAPDH, CTNNB1, EGFR, TP53, ACTB

Column: Table1.docx-0-Gene_Symbol
Genes (9): SOX2, BRAF, TP53, MYC, ABL1, KRAS, SOX10, GATA3, VHL

Column: Table3.docx-0-Gene_Symbol
Genes (8): NANOG, SALL4, UTF1, SOX2, MYC, KLF4, LIN28A, LIN28B

Column: Table3.docx-1-Gene_Symbol
Genes (6): PAX7, MITF, PAX3, SOX9, MYCN, SOX10
